Source: Rummagene, which extracts columns of genes from supplementary tables. Genes are given as human symbols even where the study used another organism, and not in the table's order.

Genes (1729): AUH CSTB SND1 PAFAH1B3 CACYBP CRNKL1 NUSAP1 LRRC47 SSR1 CMTR2 FASN NSUN5 CNOT11 RBM12 RACK1 SLIRP RRP1 POLR2I MRPS31 GANAB ATP1A1 RRP8 HNRNPUL1 PNRC2 RPS3A SEC62 CHMP4B ENO1 PRPF18 ACO1 TRIM56 EIF2B2 MRPL3 PSMD4 EEF1B2 RPL30 RPL36AL RBM6 ANP32B MTHFSD ANKRD17 HSPA1A NOC4L ANXA11 PELO RSL1D1 NGRN SMAD1 MRPS34 SRSF5 CALD1 CD44 EXOSC5 CCDC86 H1-4 DDX20 EIF5A CWC25 RSL24D1 EZH2 CTNND1 TBL2 EIF4G1 CDC5L LSM12 PPARGC1B DZIP3 HADH OTUD4 SRSF11 SRP9 SCAF4 PDCD4 CCT2 XPO1 TCERG1 SRSF6 CNBP KTN1 NUFIP2 RBBP6 KGD4 PRPF4 METTL2A STK10 NHP2 EXOSC2 DDX55 RAE1 DHX8 FUS TNPO3 SERPINH1 TSN NOL11 CHCHD3 UBAP2 TEFM FBXO17 ZC3H12A EEF1A1 SRRM3 HNRNPR PABPN1 WDR33 AGFG1 QTRT1 PPIA TSR2 RPL39 RPS19 LSM6 RPS8 EIF2S1 REXO2 GTF2E2 RPS9 MAGOH RRP7A YTHDF1 ARCN1 PDCD6IP YBX3 UTP6 MRPL48 TARS2 PCBP4 MRPS25 RP9 PUM3 INTS2 DZIP1 GEMIN4 PES1 USO1 GOLGB1 VCP RBMX2 FMR1 TRUB1 HSD17B10 HARS2 TTF2 ROCK2 RPS23 FCF1 SYMPK FTO TARBP1 ZNF106 RPL12 TYW3 ZNF598 KNOP1 RC3H2 ANGEL2 ZC3H7B GAR1 MRPL35 LRRFIP2 ABCF1 RPL6 DENR PHF6 IREB2 MRPL12 URM1 TRMT11 NDRG1 DDX5 NCOA5 METTL1 PUS7L FARSB RPS7 UBA52 RPL7L1 FNDC3A RPL8 CMSS1 GNL1 CNOT8 PARP4 METTL2B NDRG2 METTL3 NXF1 SUGP1 MAK16 CASC3 NMT1 XAB2 FAM120B IDH2 LASP1 CXXC5 RPS2 RIF1 DBI GCN1 CWC15 MTO1 MIF4GD BCCIP BZW2 FKBP1A THUMPD1 DDX21 CLASRP TGS1 CHTOP RSRC2 ZMAT5 HLA-A DICER1 SYNE1 EIF4E2 CHD2 MRPL51 RPS18 WDR4 ZC3H12C KIF1C TAF15 CLK2 FARSA COPB1 NDUFS6 MGST1 TFB1M HDLBP TPX2 RPL24 MRPS10 CLTC CCAR2 ACAT1 ZCCHC2 RBM26 SRRT CCDC9 PABPC1 ZC3H15 TNRC6C RANBP6 KYAT3 HABP4 SMNDC1 STRAP GPATCH1 SRSF9 RCL1 METTL25B LONP1 ARHGEF28 AFF1 CDK5RAP1 CELF2 SNRPB RBM48 TAGLN POLRMT EEF1D MRPS12 TMA16 RPS13 MYBBP1A RDX STAU1 H1-3 RPL7 MBNL1 TRMT2A SRBD1 RPS20 MRPL28 PUM1 PCNP CNOT6L CPSF3 ZNHIT6 IPO5 TXNL4B USB1 WDR3 DDX54 SSRP1 MAPRE1 RPS24 EXOG POLR2B PLEC TPD52L2 INTS12 AKAP8 FEN1 UTP14C MAZ UPF2 CNN3 LMNA RNF113A SRSF1 AZGP1 LSM2 EEF1E1 DIS3L NCBP2 EPPK1 TRMT1L MRPS18A RPL3 PPHLN1 SAFB2 TRUB2 MRPL57 PRRC2A RPS5 PRPF6 MRPL33 LGALS3 HADHB TRMT5 PNN HNRNPD CD2BP2 SNIP1 MDH1 YWHAB PTCD3 PKN2 UBA1 NUP153 ADD1 CPSF4 NOB1 SRPRB XPO5 DUSP14 SMAD7 ST13 RRBP1 EIF4A2 RPL13 ATXN2L SSU72 INTS10 DDX56 FXR2 TOP2A IFI16 TRAP1 RANBP17 TECR SLTM PDS5A OAS3 AHCYL2 SUCLG1 PSIP1 MAP2 HSP90AB1 USP42 HENMT1 RPL15 SUMO1 KHDRBS3 NUDT16 MFAP1 HSPA5 IFIT2 HBS1L WDR83 RPL28 GAPDH LIMA1 YAP1 RBM19 PDAP1 RBMS2 SRSF7 ACIN1 SPEN HLTF USP39 MRPL30 TRPT1 RBM38 NYNRIN C11orf68 MRPL24 DIS3 RPS29 WDR75 NUDT21 CCT4 ZC3HC1 SECISBP2L NAF1 EML4 CPEB2 ZNF768 EIF1AX RPS4X PRPF3 SF3B6 RPL14 NTPCR LRP1 SLBP TRIM28 PTBP3 MRPS18B NUFIP1 INTS6 BYSL FUBP1 RPL10 TMPO IARS2 PARP1 PPRC1 ESRP2 SNRNP200 MRPL50 DEK MEX3D PTDSS1 DHX9 GATC YWHAG DYNC2H1 XPO7 PYM1 AAR2 ARPC1B MRRF EIF2B4 HSPD1 SART1 RBM5 CSE1L BMS1 RPS16 LSM4 SAMD4B RNASEH2C MRPL17 CRYAB PTRH1 THUMPD3 CCT3 CSTF2 DDX51 H1-5 TIA1 IPO13 PTBP2 CLASP2 DCPS U2SURP RPRD1B MTHFD1 TOE1 EDC3 RPS15 MRPL41 CTTN NKAP METTL5 RTN4 SNRPB2 UTP3 PEBP1 GNL3L UTP11 KMT2C SNUPN MRPL54 ERP29 C12orf43 MAGOHB ETF1 U2AF2 TBL3 EIF1 ZNFX1 CDK9 CCDC59 PSMA6 DLD ISG20L2 DARS1 S100A4 RNASEH2B FAM32A ZCCHC14 RPL27 EXOSC4 LMF2 WDR43 TARS3 DNAJC1 NXT1 IPO8 EXOSC6 NKRF LRPPRC ALKBH5 ATP2A2 EEF2 DNAJC17 PPIB EXOSC9 DRG1 PCBP1 DCP2 DUT MBNL3 HNRNPH2 NVL INTS7 REPIN1 RBM27 NOP58 CNDP2 FKBP3 RPL37 HNRNPDL UTP14A MCAT METTL14 R3HDM1 ARHGEF2 ZCCHC8 RPL35 TPT1 RPL36 SEC61A1 ACAA2 DCLRE1C POLR2K LSM7 FYTTD1 RPLP0 IFIT3 DXO STRBP HSPE1 SRPRA DHX36 HSPA8 CSTF3 PFN1 RNH1 XRCC5 NPM1 DDX19A RPS27L RANBP2 RARS1 SRFBP1 SERBP1 PELP1 RRP15 SURF6 HUWE1 TRMT10C PAIP1 ASCC1 POLR2E MTIF3 LARP6 SMAD5 GTPBP1 RPL36A RPUSD2 BUD13 SMAD4 ALYREF DDX46 R3HDM2 CARS2 GTPBP4 TRA2B SELENOH NPM3 C1orf52 GTF3A RBM22 RBM47 RBM4B CDKN2A UBAP2L FKBP2 CAPRIN2 ASS1 LSM5 RBMS3 THG1L KHSRP SYNCRIP PSMC1 FNDC3B NAT10 NAA15 KAT8 ZCCHC3 DHX16 RPL10A SPTAN1 FLNA TUFM KIN HMGB1 SRRM2 ERH S100A9 RPUSD4 ZCCHC9 SPAG9 DZIP1L ZMAT2 GSTP1 PPIH LRRC59 PTGES3 UTP23 PEF1 PPID ARL6IP4 RPS11 EIF1B EIF4H RPSA SECISBP2 NDUFV3 RPL7A RNASE4 PRKDC SNTB2 PRP4K BZW1 ELAC1 TAGLN2 PRPF19 R3HCC1L RBMX SARNP HNRNPH3 GGCT GNL3 RNPS1 ARF1 SMG5 SIDT2 RPS19BP1 HMGN5 SNRNP35 MRPS11 ADARB1 MRPS15 ERI2 CPSF6 THOC5 MRPL9 CPEB4 MRPS26 RPP25 BRCA1 CSTF1 DYNC1I2 EIF3M CNOT1 ZNF638 DAZAP1 RBM8A ADAT2 PRKRA ZC3H18 PTRHD1 FDPS DUS2 SRSF8 H1-0 MRPL2 PHF5A MRPS7 DDX39B PQBP1 ATXN1 ADAT1 RPS10 XPO6 SMG9 PPP1R10 LIN7C RIOK1 SF3A1 CCT6A SUZ12 FRG1 MRPL39 YARS1 AKAP17A RNASEH2A EIF3J MRPL34 UPF1 RBM14 SCAF11 ESF1 PPIL4 MRPL32 SETD1A TCP1 THUMPD2 YRDC TSEN34 USP10 DDX24 DYNLL1 PTRH2 SUB1 RRP12 HNRNPUL2 CCDC137 SMAD3 FAU HNRNPL PSMA4 RPL35A HNRNPA3 KDM5A CYCS ENOX2 RPS26 HINT3 TMSB4X DDX59 ERAL1 NOL8 P2RX7 MRPS17 PDIA3 SUGP2 SF3B2 BAZ2A NARS2 REXO4 CTU1 TXN APEX1 ACO2 PRMT1 HIBADH DCAF13 CLK1 ZFP36L2 BOP1 TFIP11 SEC63 MDH2 POLR2A SUCO EIF5AL1 NOSIP HELZ U2AF1 GSPT1 RIOK2 WARS1 EIF4ENIF1 MYO5A IPO7 MAP1B NQO1 HNRNPU CKAP4 OLA1 DDX23 DDX18 KPNA2 ZCCHC7 CEP43 EIF2A DDX60L BLTP2 TNPO1 NARS1 VIM RBM17 DCTN2 POLR2G PMS1 MRPL36 RNF10 MRPL40 SNU13 ZC3H13 PAPOLA TLN1 RPL39L PUS1 MRPS16 GFM2 LSM10 GOT2 RPP38 TARS1 SPTBN1 TRA2A RRP1B EIF2B5 TCOF1 EIF3K RBBP5 NMD3 PRDX1 RBM12B ASCC3 SF1 CSDE1 RPL17 RBM10 LAS1L PAIP2 SRP54 MACF1 LRRFIP1 MEX3C SORBS2 ZNF207 GPKOW FARS2 RPLP2 FSCN1 DHX40 P4HB RBM39 RCC1L PA2G4 RARS2 INTS3 YWHAZ EIF3A WDR46 EIF2S3 DHCR7 UTP20 ALG13 STX18 HEATR6 LSM3 POLR2L KHDRBS1 EIF2AK4 ZNF579 SNRNP48 SRRM1 MRPL52 RNASET2 COL14A1 IBA57 SRP14 UBC CADM1 PPWD1 PIN4 PSTK HNRNPA2B1 SMAD9 MEPCE H1-2 REXO1 G3BP2 EIF3L CDK13 SLC25A5 UPF3A CNOT9 POP4 RPP14 PDIA4 GLE1 WBP11 ASH1L LSM14B PNO1 CCDC124 EPRS1 RPS6 DHX38 PRPF40A ZC3H7A RPP30 HNRNPA1 RIOK3 UBE2I DCP1A DRG2 RPL21 DHX30 NAP1L4 SMAD2 DROSHA CARS1 RPS17 MRM3 DBT TFAM NCBP1 FBN1 DNAAF2 PKM TSR1 RPP25L MRPL47 EED ISG20 SNW1 DCD CCNT2 UBQLN1 DDX17 EEFSEC SUPT6H DNAJC2 EIF1AY DDX50 LSM14A UBE2N RBMXL1 PDCD7 NOC3L EDF1 PUS7 C14orf93 ERI3 HNRNPAB PRPF31 FBRSL1 DDX28 DIS3L2 ELAC2 PUM2 TSNAX GCFC2 NOL9 BAG4 SNRNP27 PIH1D1 MRPS33 CNN2 ANK3 MRPL18 SUMO2 NIFK EIF2AK2 CNOT4 SHFL MRPS14 GEMIN6 RPL4 CNOT12 DDX52 SFPQ RPL29 WRAP53 GLRX3 SUPT5H ZCCHC17 ILF2 WDR36 DNTTIP2 RPL38 HMGN2 AQR PATL1 EBP RO60 ENDOV FASTKD4 RPF2 HNRNPH1 NOP10 AEN CFL1 RPL32 RPL13A LBR DDX39A CDV3 TRMT13 MRPL42 TIAL1 PATZ1 MAP4 PDCD11 NONO DHX33 MRPS24 MRPL15 YBX1 OAS1 RBM7 RTF1 CS EIF4B SNRPF DDX60 MRPS30 ZRANB2 EBNA1BP2 RPRD2 DIMT1 SCAMP2 PGRMC1 STIP1 TXNL4A FTSJ1 TES NOP56 HNRNPC MRPS21 RRP36 HNRNPA1L2 DIAPH1 RNASEH1 CNOT3 MKI67 BAZ1B GPATCH4 EIF3G NOL7 METAP2 TAF9 APEH TRDMT1 TRMT112 RPS28 LUC7L3 DYNC1H1 UNK RPS14 FASTKD2 BRD2 AIMP1 PPP1CC KHNYN HARS1 GRN CNOT2 CHCHD1 USP36 TRMT10B LARS1 RC3H1 HNRNPA0 PAICS MTRF1L GMPR2 DDX1 TFRC TRMT61A MSL3 N4BP1 TNRC6A FXR1 PPIG TRIT1 RBM43 MTPAP DHX57 SMG1 RIDA MRPL19 HEATR1 UCHL5 RPL34 NSRP1 GUF1 EXOSC8 PHF3 LDHA ANP32A GTF2F1 EXOSC1 ERI1 SEC31A TOP1 RBPMS SF3B4 MYH14 MRPL4 NAA38 IMP4 NIP7 SF3A2 RALY RPS3 SYNE2 CHD3 LYAR SRSF10 ZMAT3 PURA MACROH2A1 RNMT RBM41 RNPC3 RPL26 THOC6 WARS2 CRKL STAU2 UBFD1 GEMIN7 RBM4 UTP18 FADS2 EXOSC10 SUPV3L1 SSB CHLSN PTPN1 RIGI APOBEC3B CMTR1 MKRN1 MTIF2 HSPA9 FASTK HDAC2 MVP GFM1 RPS27 NOL12 IMMT RAN ANXA7 MRPS9 THOC7 ZFP36L1 RNASEK API5 CPSF1 AGO2 SLC3A2 SAMHD1 SRA1 TWF2 ZC3H8 GNL2 MPHOSPH6 RPUSD3 CCDC43 NOP14 MRPL16 HNRNPM RPL18A EIF4G2 ISY1 MECP2 ZFP36 PTBP1 GPATCH8 DRC9 UPF3B SETX NKTR NOL3 LLPH AATF YARS2 CPNE3 MRPL1 NUCLEOLIN ELAVL1 UBE2O CLK4 TSLIG3B HDGF MRPL20 HMGA1 ZFR YTHDC1 SLU7 NGDN TSEN54 QKI PHF10 SNRPD1 BARD1 JUN QRSL1 FLYWCH2 DDX6 FIP1L1 EIF4G3 BTF3 DDX10 HSP90B1 TSR3 EIF5 CDK11B NOL6 RPL27A UHMK1 UTP15 EIF2B3 TMEM263 CLNS1A ZC3H4 YTHDF2 PRRC2C FAM133B PAN3 TRMT44 RPL22 SRP72 MPHOSPH10 THOC2 CAND1 RBM18 FSAF1 CSNK1E MRPS35 SUPT16H HSPA1B TACO1 SRP19 PDLIM5 ZNF385A HNRNPLL EZR MRPS23 SON DALRD3 PHAX TST CANX TRNT1 MRPL46 ESRP1 MANF RCC2 IDH1 CAPRIN1 RPL23 MSN BICC1 SLC4A1AP RBM3 NSF DUSP11 LARP7 RBM28 MRPL55 RPL19 RSRC1 POP5 SNRPG XRN2 DUS3L PNISR EXOSC7 EXO1 TYW1 TPR DLAT SNRPD3 XRN1 IMP3 CACTIN INTS1 IGF2BP2 HSP90AA1 APOBEC3G DDX3X GIGYF2 INTS5 PSMA1 SF3A3 MRPS2 AHNAK EEF2K GTPBP10 LGALS1 TMED10 PUSL1 DAP3 UBTF G3BP1 ENSA POLDIP3 WDR6 SLC16A3 YTHDC2 SKIC8 AFDN GEMIN2 IPO9 INTS8 RPS4Y1 PRRC2B POLR1E MRTO4 GRWD1 NUDT16L1 EIF3D CAT PLRG1 DSP PARN EPB41L2 TRMT61B PRKAR2A TARDBP TRMT1 PRIM1 POLR2F SEC23IP CISD1 WDR5 SF3B5 DST NSA2 METTL16 IARS1 RBM25 MRPS6 LSM1 LDHB CPSF7 MRPS18C DUS1L SF3B1 ENDOG THOC1 KRI1 ATXN1L AGO1 POLR1G SDAD1 SRPK1 POLR2H CISD2 ZYX CCDC47 PARP12 RPL23A EMG1 AGO4 TARBP2 CDC42EP4 RRS1 EIF4A3 ANKHD1 TSFM CCAR1 RPLP1 SPATS2 AARS1 LARP4 SART3 RWDD4 FTSJ3 MRPL22 MRPS28 RUVBL2 CCNT1 SYF2 DDX49 DDX42 SAP18 TRNAU1AP TASOR SSBP1 ZC3H6 CELF1 FKBP4 RNASE1 IFIT5 TMA7 RBM15B MSI2 UTP4 CWF19L2 RBM42 TNS1 SUPT4H1 GRSF1 PUF60 NUP42 NOM1 GEMIN5 ADAR FLNB RPS15A MRPL11 FASTKD3 HMGB2 MRPL13 LARP1 DNMT1 ANXA2 EIF2S2 SPOUT1 PRDX3 AIMP2 NCBP3 SCAMP3 EIF2AK1 SNRNP70 CARHSP1 SCAF1 PDE12 RPP40 TSLIG3C CTU2 CWC27 NOP16 RPL37A SCAF8 FAM120C DDX41 CFAP20 MAT2A EPB41 PAIP2B PSMC2 DBR1 LARP4B EIF1AD RTCB PPIE AGO3 NSUN6 MRPL37 XRCC6 ALDOC RBFOX2 YWHAE FBL IPO11 ADD3 ILF3 SNRPA NME1 FUBP3 CSRP1 TCF20 SRSF4 RUVBL1 ZNF326 BCLAF1 C1orf35 NFX1 LSG1 SMC1A RBM33 HOOK1 NOA1 RBM23 SFSWAP LUC7L2 PAWR HEXIM1 ZCCHC24 NELFE MOV10 TMEM214 EXOSC3 SNRNP25 ZC3H14 EIF3B SARS2 PRR3 PARK7 PRPF39 CLP1 RPL41 MRPS27 BAZ2B ZRSR2 H1-10 CRYZ TRIM25 ALDH18A1 TSEN15 IFIT1 CDC40 COPG1 MCRIP2 POP7 CALR SHQ1 MRPL27 RPS27A PCF11 MTRFR FAM120A ALDH6A1 RPL31 SNRNP40 SREK1 SRSF3 RBMS1 PTPN12 URB1 TBCA MRPL53 POLR2J MRPL21 TKT RBM15 AKAP8L TSLIG3A EIF5B HMGB3 FAM50A DYNC1LI1 NAA50 MRPL14 SEC61B YTHDF3 ARHGEF1 ENDOU PHRF1 BRIX1 TNPO2 CEBPZ ZNF346 PPARGC1A SF3B3 THOC3 C1D HSPB1 EIF5A2 SLC25A11 EIF6 EEF1G GDI2 RPP21 DDX3Y ALDOA MYH9 CWF19L1 TRMT6 RPL22L1 F11R THRAP3 TIPARP RPL26L1 LTA4H RTCA CWC22 CTNNA1 DHX32 SMG7 METTL8 PRPF8 S100A16 MTFMT MRPL10 GOLGA4 EWSR1 AKAP1 NXT2 AARSD1 RPS21 SNRPD2 PTMA RPL18 ABT1 KCTD12 DNAJA1 PNPT1 FN1 MRPL43 HNRNPK EIF2B1 GTPBP2 PPP1R8 RPS12 STX7 UBE2L3 CLK3 NSFL1C SAMD4A MRPS22 RPL5 SNRPE PHGDH CHERP RPS25 RPGR BST2 HELZ2 MTCL1 VARS1 HNRNPF SNRPC TRIP6 DIDO1 NOL10 CAST MRPS5 NAP1L1 IPO4 MBNL2 GRB2 PRPF38A TRMU PABPC4 RPUSD1 DHX29 ABCE1 SPATS2L NSUN4 ADK DKC1 NOC2L MRPL49 APTX R3HCC1 DBNL ATXN2 EIF2D SBDS LSM8 RPL9 C1QBP MTDH DDX27 DDX19B CNOT6 WDR12 MRPL23 SNRPN SMG6 EIF3I MARK2 PURB ZC3HAV1 YLPM1 EFTUD2 TDRD3 STXBP1 GPR161 CNOT7 COA6 DNAJC21 MDC1 PPIL3 FASTKD5 DCN CPSF2 RNGTT APOBEC3C NUCKS1 MKRN2 RPF1 LARP1B CSTF2T SRP68 AFF4 PUS3 SNRPA1 RPL11 HTATSF1 RPN1 RRP9 KRT18 PSMB1 CNP PPIF SETD7 ALDH7A1 ELAPOR1 CIRBP TCEA1 H4C8 GTPBP3 ZFC3H1 MRPL45 LUC7L SRSF2 U2AF1L4 DHX15 CNOT10 MRPL44 NSUN2 NOLC1 ELOF1 ANG ACTN4 KPNB1 GEMIN8 BASP1 DGCR8 TNRC6B MCTS1 SRPK2 PCBP2 ERN1 CNN1 PRPF38B SAFB SAP30BP PPAN EIF4A1 PSPC1 TFB2M ZCRB1 EIF3E EIF3H ZNF622 POLR2D KARS1 WBP4 NDRG4 DNAJB12 XPOT NUTF2 UBE2M EIF4E KRR1
Column: 41598_2025_16291_MOESM5_ESM.xls-DFU_NH_Foot_vs_H_Foot_rbp_genes-gene

Genes (832): ITGB1 CAPG IGSF6 IL7R NDUFAF8 PRDM1 CFP FOSB ALOX5AP LY6E PSTPIP1 PCSK7 HCST EAF2 CIRBP HSP90AB1 ZBTB38 IRF1 NCOR2 RPS10 DDX17 CTSD DDX39B IFNGR1 TRIM38 FGFBP2 ANKRD44 JAML PSMB8 NPM1 KLRB1 HIF1A PTMA MT-CO3 RPS15 BTN3A1 IL10RA LEPROTL1 PTGDR BUB3 C1orf21 SELENOK HLA-DQA2 LTB THEMIS RPL37A RPL10 LUC7L3 CHST12 PDIA3 COTL1 AOAH TSC22D3 IRAG2 GZMK CD72 PLEKHA1 P2RY13 PSMB3 IER2 GNPTAB CDV3 KIF21A PABPC1 RPS27A CCDC59 PKN1 UBL5 IL2RB SLC25A37 PAXX TSHZ2 TPT1 ANXA2 MIF BSG HSH2D LLGL2 FHIT EBP SMG1 CES1 STK17B AREG RPL31 CD83 ADGRG1 PRELID1 PLEK ZNF292 CRIP1 ADGRE5 LDHB SF1 DENND2D DOCK2 ATP2B4 GPX4 TRA2B RNF125 DUSP2 YWHAQ RPL36AL THBS1 RGS10 HBEGF GZMH ARHGAP30 KLF6 NIPBL CHI3L2 S100A4 UTY MAL FEZ1 DDIT4 TSPAN14 RPS5 HNRNPF RUNX3 HNRNPA0 PSMB9 B2M HLA-DRB1 MT-ND5 FYN CAPZA1 EZR ITM2B SIRAL2 LST1 KLF2 NCBP2AS2 RNF167 CATSPER1 RPL26 CD44 SP100 ID2 GBP5 TSPO HSP90AA1 CCR2 HLA-DMA ATP5IF1 IFI16 CD52 SASH3 CELF2 HLA-E MLEC DBI PTP4A2 GOLGA4 CFLAR RPS27 C1orf162 HBA1 S100A8 PPP1CA IKZF1 ABHD17A GNAI2 BTG2 SEC61G TPM4 FBXW5 RPS4X CLEC4E INPP5D RPS29 RAC2 HLA-DQB1 EMP3 MSN RAC1 MBP PLAAT3 ANXA4 IKZF3 SCIMP ACTG1 EIF6 PARP8 STAT1 BIN1 RPS3A BRD2 OSTF1 SCML4 TAOK3 CMTM3 CD84 HLA-C ANPEP ABI3 ITGB2 PNRC1 CD9 ARHGAP25 ATM ITGAL ARPC2 CHD9 FCGR3A CFL1 SAMHD1 SPCS2 CALM1 FCER1G DCAF7 RPS11 CFD SH2D1B CCNDBP1 SESN1 CD8A AKNA G0S2 SH3YL1 KDM4B CD81 UQCRB GSTP1 LIPA GCHFR RPL21 TMEM170B EIF1 NSA2 ACTN4 HLA-DQA1 CCPG1 NABP1 SH3BP2 RAMP1 HSP90B1 MLLT6 RASGEF1B FCMR GUK1 RPS8 CAP1 EGR1 CRTAM NDUFA1 NCF2 NEMF PGAM1 CSF3R CLEC2D RPSA LGALS3 IQGAP2 NOP10 MAFB PRRC2C GLIPR1 CTNNB1 DDX3X CX3CR1 EIF1AY GIMAP7 NAMPT TSEN54 NFKBIA ADGRE1 EAPP SYNE1 PIM3 FCRL3 SLFN5 CELF1 SAT1 H1-10 PPP1R12A PTPN22 EIF3A RHOC RPS3 PIP4K2A TXK CYSLTR1 RASAL3 FCGRT PILRB RPL39 ARHGEF1 TBC1D10C CAPNS1 ADTRP RPL12 TYROBP ZFP36 TNFRSF4 TPST2 ANXA6 RICTOR CD8B TNFAIP3 RACK1 CCR6 TLR10 CCDC88C TMBIM4 CD63 XIAP MGST3 RPL18 BTN3A2 IKZF2 JUNB RPL23 SPN LASP1 HERPUD1 VCAN UBE2F SDF4 CLIC1 MXD1 HLA-A USP8 DIAPH1 FYB1 CCL4 C12orf75 NFKBIZ PTPN7 RPL35A MT2A IL32 WIPF1 RPS13 CLEC10A TLE5 PLEKHF1 RPS26 MAPK1 LYZ FMNL1 RPS6 CALHM6 MT-ND6 TMSB10 NKTR PSMA7 RPLP2 RPL18A BCL11A CD74 MYBL1 PTGDS LEF1 RPS7 PFN1 PAIP2 DYNLT1 ANXA11 MARCKSL1 HLA-DMB LRRK2 ID3 SRSF5 RNF149 ACAP1 LPAR6 ARHGDIB RPL19 DOK2 NSD1 RNASE6 PPP1R18 RPL34 PIK3AP1 EEF1A1 LCP1 SIT1 CORO1A APOBEC3A ARID1B VCL CCR7 GNLY AIF1 EIF3G CD55 VMO1 RAB9A GPRIN3 NCAM1 RNF213 CD180 RGS2 ACTR3 CD69 RPL23A MS4A6A DDX5 AKAP13 RNASET2 CYRIB NHERF1 TPI1 MYL6 JUN SUN2 APMAP MATK PTPRC DYNLL1 ANXA5 TCF4 ITSN2 OGA CALR MT-ATP8 PASK LCK FCGR1A IFITM1 RPL11 RPS25 FLII TNNI2 NR4A2 FKBP5 RAP1B PATL2 BPTF RPS20 RPS15A SELENOT S100A9 N4BP2L2 RPL5 CD3D CAPN2 UBA52 STK17A NFATC3 TBX21 MT-ND2 RPLP1 S1PR5 VAMP2 POU2F2 PRKCB RPS18 TNFRSF1B RBM26 WDR1 DSTN CTSZ CYBA CXCL8 PYHIN1 RPL22 LSP1 PLIN2 SFPQ UBXN4 HLA-DRA ARPC5L REL PPIA ZBTB7A GRN C14orf119 FUS KDELR2 ADRB2 GZMB H2AC20 RPL37 DNAJB14 TCF25 PTPN6 IL2RG TMEM176B IVNS1ABP RHOB RPL15 AGO3 BEX2 CDC42EP3 CEMIP2 SLC2A3 CST7 NACA GIMAP4 NOSIP PLAAT4 ACTB PTPRE STK10 UQCR11 PIK3R1 ANKRD11 LCN8 PLEKHA5 SCAND1 ROCK1 CD99 TGFB1 PSAP SH3KBP1 PRKX TSTD1 CAT HBB IFITM2 RPS12 CD14 S100A11 BATF GBP3 S100B RPL17 MAP1LC3B ADD1 ARID1A MYO1F BZW1 TLN1 FGR MZT2A TUFM PPP1R2 CD27 RAB8B CD247 DUSP1 MYOM2 ANKRD13D FLNA HSPA5 UBC RPL10A GNG2 RBM25 GIMAP1 H4C3 PRPF38B RHOG NOP53 ARL4C PDE7A NDUFB7 RASGRP1 SERPINB6 ZFP36L1 GZMA ODF2L NCKAP1L RPL30 USP28 SPON2 RNF166 ARAP2 PDLIM2 CTSW IGFBP7 AGTRAP CD53 RPL32 DDX3Y H1-3 RPS16 RPL4 METRNL RABAC1 DGKZ PTPN4 SLC75A1 KLRF1 CD7 RESF1 CD300A CLEC2B TNFRSF18 TIGIT KLRC2 HES6 APOBEC3G HLA-B LAPTM5 TOMM7 CSK FPR1 SSBP4 CEBPB NFIL3 MYO1G CORO1B CCDC107 PECAM1 CXCR4 H1-4 RPL27A ZAP70 APOBEC3C S1PR4 EIF1AX CDKN2D PRSS23 ETFB RPL7L1 ATP2B1 DYNC1H1 REEP5 ALKBH7 HLA-DPA1 APBB1IP CDC42 WNK1 AHNAK MT-CYB P4HB ASCL2 XCL2 PNN RPS6KA1 TYMP RAB27A BTLA HSPA8 ARPC4 MRPL23 CTSC MACF1 ILK CYTH4 COPS9 COX7C RCAN3 ITGA4 RASSF1 CCL5 LITAF BIN2 FAU RPS28 HSPA1A CREM TMA7 KLRD1 ZEB2 HOPX FCRL6 LYAR EIF3E MAP3K8 CANX LRRFIP1 MT-CO1 ACAA2 ALDH2 KRT10 TNFSF10 PLP2 GAPDH RPL35 ITGB7 NCOR1 TOMM20 MYL12A RPS21 KLRG1 MYL12B CD2 GABARAPL1 PDIA6 CCDC88A CDK13 MNDA C5AR1 ASH1L SRGN SH2D1A MCL1 H3-3A STX7 RPL29 PLAC8 JUND CASP4 EREG SAMD3 PCNX4 TMBIM6 VIM CST3 PMAIP1 KDM5A PLBD1 GAB3 IL1B SYNE2 ARHGAP24 YIPF4 ERAP2 SMAP2 FCN1 CD160 GCA UPP1 SRPK2 HNRNPA2B1 CDK2AP2 CAST SOCS3 PTGS2 HBA2 UTRN EFHD2 OFD1 RSRP1 RPL7A CMC1 VASP RPL38 MT-ND1 ATP5F1E DDHD1 KIF5B RPL36A DAZAP2 RPS24 SH3BGRL3 PRKCH NAAA ATRX FAM43A FOS RAB29 ZNF207 FGL2 CD3G SLA H1-2 XBP1 EEF1B2 PTGER2 CTSH AP1S2 NDUFB2 RPS17 CD320 RPL9 NKG7 TUBA4A CD47 SOD2 RPL13 SCAF11 TMEM176A SARAF RPS9 TUBA1B BIRC3 RPL13A MT-ND4L PHIP TPM3 RPL24 BRK1 DNAJC1 ADAR ARHGDIA CLTA DHRS7 CCDC32 ZNF276 TAPBP UBB SGK1 COMMD6 LBH NFKBID RPL41 SF3B2 GZMM PRF1 PARP14 GPR65 CLEC12A LILRB1 UBE2G2 RPS14 AKR1C3 SBDS CPVL FCER1A RIPOR2 SLAMF7 LGALS1 HINT1 HLA-DPB1 RPL27 IQGAP1 CLIC3 PRR5 RPL8 RPL36 CIITA EOMES SNX5 PPP2R5C SEC61B SLC11A1 POLR2L RORA LPCAT1 SYTL3 SEL1L3 AKAP9 TAP1 RPS4Y1 CEP78 NIFK STOM RPS2 CCND3 C12orf57 RPS23 ORAI2 CTSB MTSS1 TGFBR3 INPP4A MIDN
Column: 41598_2025_16291_MOESM6_ESM.xls-DFU_NH_PBMC_vs_H_PBMC_filter_up-gene

Paper: PMC12375008 (part 2 of 2)
